Paper: PMC12294681
Gene lists read by software from the paper's tables and supplementary files (Rummagene). Names were converted to human gene symbols, whatever the organism studied; row order is not kept.

Column: ijms-26-06706.nxml-Table_1-Name
Genes (5): GAPDH, GFAP, HPRT1, SLC2A1, TJP1
